Paper: PMC5503562
Gene lists read by software from the paper's tables and supplementary files (Rummagene). Names were converted to human gene symbols, whatever the organism studied; row order is not kept.

Column: oncotarget-08-38668-s004.xlsx-S11-Supplemental_Table_11_P-value_for_associations_between_gene_mutation_status_and_PI
Caption: driver genes (TP53, RB1, and PI3K) consistently implicated across cancers (FDR<0.1, Figure 5B and **Supplementary Table 11**)
Genes (1729): A2M, A2ML1, ABCA1, ABCA10, ABCA12, ABCA13, ABCA2, ABCA3, ABCA4, ABCA5, ABCA6, ABCA7, ABCA8, ABCA9, ABCB1, ABCB11, ABCB4, ABCB5, ABCC1, ABCC12, ABCC3, ABCC5, ABCC8, ABCC9, ABCD2, ABI3BP, ABL2, ACACA, ACACB, ACAN, ACE, ACKR1, ACSM2A, ACSM2B, ACSM5, ACSS3, ACTN2, ADAM12, ADAM2, ADAM29, ADAM33, ADAM7, ADAMTS12, ADAMTS16, ADAMTS18, ADAMTS19, ADAMTS2, ADAMTS20, ADAMTS3, ADAMTS4, ADAMTS5, ADAMTS9, ADAMTSL1, ADAMTSL3, ADCY1, ADCY10, ADCY2, ADCY8, ADGRB1, ADGRB3, ADGRE1, ADGRG2, ADGRG4, ADGRL2, ADGRL3, ADGRL4, ADGRV1, AFDN, AFF1, AFF2, AFF3, AGBL1, AGL, AGMO, AGTPBP1, AHCTF1, AHNAK, AHNAK2, AK5, AKAP11, AKAP13, AKAP3, AKAP4, AKAP6, AKAP9, AKNA, ALG13, ALK, ALMS1, ALPK2, ALPK3, ALS2, AMER1, AMER3, AMPH, AMY2B, ANAPC1, ANK1, ANK2, ANK3, ANKHD1, ANKLE2, ANKRD11, ANKRD12, ANKRD17, ANKRD26, ANKRD30A, ANKRD30B, ANKRD50, ANKS1B, ANO3, ANO4, ANO5, ANPEP, AOAH, AOX1, AP3B2, APC, APOB, AQR, AR, ARAP2, ARAP3, ARFGEF1, ARFGEF2, ARHGAP21, ARHGAP31, ARHGAP32, ARHGAP35, ARHGAP36, ARHGAP5, ARHGAP6, ARHGEF12, ARHGEF17, ARID1A, ARID1B, ARID2, ARID4A, ARID4B, ARMCX2, ARPP21, ASAP1, ASCC3, ASH1L, ASPM, ASTN1, ASTN2, ASXL2, ASXL3, ATAD2, ATAD2B, ATAD5, ATF7IP, ATG2A, ATG2B, ATM, ATP10A, ATP10B, ATP10D, ATP11A, ATP11C, ATP13A4, ATP1A2, ATP1A4, ATP2A1, ATP2B3, ATP2C1, ATP4A, ATP7A, ATP8A2, ATP8B4, ATR, ATRN, ATRNL1, ATRX, ATXN1, AXDND1, BACH2, BAZ2B, BBS9, BCAN, BCHE, BCL11A, BCL9L, BCLAF1, BCOR, BCORL1, BDP1, BEND2, BIRC6, BLM, BLTP1, BLTP2, BLTP3B, BMPER, BMS1, BNC1, BNC2, BOC, BOD1L1, BPIFB4, BPTF, BRCA1, BRCA2, BRD10, BRD4, BRINP2, BRINP3, BRIP1, BRPF3, BRWD1, BRWD3, BSN, BTAF1, BTK, BTNL8, C10orf71, C2CD3, C3, C6, C7, CABIN1, CACNA1A, CACNA1B, CACNA1C, CACNA1D, CACNA1E, CACNA1F, CACNA1G, CACNA1H, CACNA1I, CACNA1S, CACNA2D1, CAD, CADPS, CAMTA1, CASP8AP2, CASR, CASZ1, CBLB, CCDC141, CCDC150, CCDC158, CCDC171, CCDC18, CCDC180, CCDC80, CCDC88A, CCNB3, CCT8L2, CD109, CD163, CD163L1, CD1E, CD5L, CDC42BPA, CDH10, CDH11, CDH12, CDH18, CDH19, CDH2, CDH23, CDH4, CDH6, CDH7, CDH8, CDH9, CDHR1, CDK12, CDK5RAP2, CDKN2A, CECR2, CELSR1, CELSR2, CELSR3, CENPE, CENPF, CEP126, CEP128, CEP152, CEP164, CEP170, CEP192, CEP250, CEP350, CFAP251, CFAP43, CFAP44, CFAP46, CFAP47, CFAP54, CFAP61, CFAP65, CFAP70, CFAP74, CFH, CFHR4, CFHR5, CFTR, CHAT, CHD1, CHD2, CHD3, CHD4, CHD5, CHD6, CHD7, CHD8, CHD9, CHGB, CHL1, CHRD, CHRM3, CILP, CIP2A, CIT, CKAP5, CLCNKA, CLSTN2, CLTC, CMTR2, CMYA5, CNBD1, CNGB1, CNGB3, CNKSR2, CNOT1, CNOT12, CNTLN, CNTN1, CNTN3, CNTN4, CNTN5, CNTN6, CNTNAP1, CNTNAP2, CNTNAP4, CNTNAP5, CNTRL, COBL, COL11A1, COL11A2, COL12A1, COL14A1, COL15A1, COL17A1, COL19A1, COL1A1, COL1A2, COL22A1, COL24A1, COL25A1, COL27A1, COL2A1, COL3A1, COL4A1, COL4A2, COL4A3, COL4A4, COL4A5, COL4A6, COL5A1, COL5A2, COL5A3, COL6A2, COL6A3, COL6A5, COL6A6, COL7A1, COPA, CPAMD8, CPED1, CPLANE1, CPS1, CPXCR1, CPXM1, CR1, CR2, CRACD, CRB1, CREBBP, CRNKL1, CROCC, CSMD1, CSMD2, CSMD3, CSPG4, CSPP1, CTNNA2, CTNNA3, CTNND2, CTTNBP2, CUBN, CUL3, CUL9, CUX1, CWF19L2, CYFIP1, CYFIP2, CYLD, CYP11B2, CYP46A1, DACH1, DACH2, DCAF4L2, DCAF8L1, DCC, DCDC1, DCHS1, DCHS2, DCSTAMP, DCX, DDC, DDR2, DDX11, DDX60L, DENND1B, DENND5B, DEPDC5, DGKB, DGKI, DGKK, DHX30, DHX37, DHX9, DIAPH3, DICER1, DIDO1, DIP2A, DIP2B, DIP2C, DISP1, DISP3, DLC1, DLG1, DLG2, DLG5, DLGAP1, DLGAP2, DLGAP4, DMBT1, DMD, DMXL1, DMXL2, DNAH1, DNAH10, DNAH11, DNAH17, DNAH2, DNAH3, DNAH5, DNAH7, DNAH8, DNAH9, DNAJC13, DNHD1, DNM3, DNMBP, DNMT3A, DOCK10, DOCK11, DOCK2, DOCK3, DOCK4, DOCK5, DOCK6, DOCK7, DOCK8, DOP1A, DOP1B, DOT1L, DPP10, DPP4, DPP6, DPYD, DPYS, DROSHA, DSCAM, DSCAML1, DSEL, DSP, DST, DUOX1, DYNC1H1, DYNC2H1, DYSF, DZIP3, EBF3, ECE2, ECPAS, EDRF1, EEA1, EFCAB13, EFCAB5, EFCAB6, EGF, EGFLAM, EGFR, EHMT1, EIF3A, EIF4G1, ELOA2, ELP1, EMILIN1, EML5, EMSY, ENPEP, ENPP1, ENPP2, ENPP3, EP300, EP400, EPB41L3, EPG5, EPHA3, EPHA5, EPHA6, EPHA7, EPHB1, EPHB6, EPPK1, EPRS1, ERBB2, ERBB3, ERBB4, ERC2, ERCC5, ERCC6, ERICH3, ERN2, ESPL1, EVC2, EVPL, EXPH5, EYA4, EYS, F13B, F5, F8, F9, FAM135B, FAM171A1, FAM47A, FAM47B, FAM47C, FANCA, FANCD2, FANCM, FARP1, FAT1, FAT2, FAT3, FAT4, FBH1, FBN1, FBN2, FBN3, FBXL7, FBXW7, FCGBP, FCRL4, FCRL5, FER1L6, FGA, FGFR3, FHOD3, FIGN, FLG, FLG2, FLNA, FLNC, FLT1, FLT4, FMN2, FN1, FNBP4, FNDC1, FNDC3A, FNIP1, FOLH1, FOXG1, FRAS1, FREM1, FREM2, FRG2B, FRMPD1, FRMPD2, FRMPD4, FRY, FRYL, FSCB, FSTL5, FYB1, GABRA1, GABRA2, GABRA5, GABRB3, GABRQ, GAK, GALNT13, GALNT17, GALNT5, GALNTL6, GARNL3, GATA3, GBA3, GBF1, GBP4, GC, GCC2, GCN1, GLI2, GLI3, GNAS, GOLGA3, GOLGB1, GOLIM4, GON4L, GPATCH8, GPC5, GPR101, GPR158, GPR179, GPRASP1, GPRIN1, GREB1, GRIA1, GRIA2, GRIA3, GRIA4, GRID1, GRID2, GRIK1, GRIK2, GRIK3, GRIK5, GRIN2A, GRIN2B, GRIN3A, GRIP1, GRM1, GRM3, GRM5, GRM7, GRM8, GTF3C1, GUCY1A1, GUCY1A2, GUCY2C, GUCY2F, HCFC1, HCN1, HCN4, HDAC9, HDX, HEATR1, HEATR5B, HECTD1, HECTD4, HECW1, HECW2, HEG1, HELZ, HELZ2, HEPH, HERC1, HERC2, HFM1, HGF, HHIPL2, HIF3A, HIP1, HIVEP1, HIVEP2, HIVEP3, HK2, HLA-A, HMCN1, HPS3, HRAS, HRNR, HSPG2, HTR1A, HTR1E, HUWE1, HYDIN, IARS1, ICE1, IFT122, IFT140, IGDCC4, IGF1R, IGF2R, IGFN1, IGSF1, IGSF10, IGSF3, IGSF9B, IL16, IL1RAPL1, IL1RAPL2, IL9R, IMPG1, IMPG2, INPP4B, INSRR, INTS1, INTS8, IQGAP1, IQGAP3, IQSEC3, IRS4, IRX1, ITGA11, ITGA4, ITGA8, ITGAX, ITIH1, ITIH5, ITIH6, ITPR1, ITPR2, ITPRID1, ITSN1, ITSN2, JAKMIP1, JARID2, JCAD, JMJD1C, KALRN, KANSL1L, KAT6A, KAT6B, KATNIP, KCNA4, KCNA5, KCNB2, KCND2, KCNH1, KCNH2, KCNH3, KCNH5, KCNH7, KCNJ12, KCNMA1, KCNN2, KCNN3, KCNQ3, KCNQ5, KCNT2, KCNU1, KCNV1, KCTD3, KDM5B, KDM5C, KDM6A, KDM6B, KDR, KEAP1, KIAA0319, KIAA1210, KIAA1549, KIAA1549L, KIAA1755, KIDINS220, KIF13A, KIF14, KIF16B, KIF1A, KIF1B, KIF21A, KIF21B, KIF26B, KIF2B, KIF4B, KIF5A, KL, KLHL1, KLHL4, KMT2A, KMT2C, KMT2E, KMT5B, KNDC1, KNL1, KNTC1, KPRP, LAMA1, LAMA2, LAMA3, LAMA4, LAMA5, LAMB1, LAMB4, LAMC1, LAMC3, LARP4B, LCOR, LCT, LDB2, LEPR, LILRA1, LILRA2, LILRB1, LILRB2, LILRB4, LILRB5, LIMCH1, LINGO2, LIPI, LMO7, LPA, LRBA, LRFN2, LRFN5, LRGUK, LRP1, LRP12, LRP1B, LRP2, LRP4, LRP6, LRRC4C, LRRC66, LRRC7, LRRCC1, LRRIQ1, LRRIQ3, LRRK1, LRRK2, LRRTM1, LRRTM3, LRRTM4, LTBP1, LTBP2, LYST, MACF1, MADD, MAGEC1, MAGEC3, MAGEL2, MAGI1, MAGI2, MAP1A, MAP1B, MAP2, MAP3K13, MAP3K19, MAP3K4, MAP3K5, MAP4K1, MARF1, MARK1, MAST1, MAST4, MATN2, MBD5, MCF2, MCM2, MCM3AP, MDC1, MDGA2, MDN1, MECOM, MED12, MED12L, MED13, MED13L, MEFV, MEP1A, MERTK, MGA, MGAM, MIA3, MICAL2, MICAL3, MINAR1, MKI67, MKRN3, MLLT10, MME, MMRN1, MN1, MORC1, MPDZ, MROH2B, MROH8, MROH9, MS4A14, MSH4, MTCL1, MTCL2, MTCL3, MTMR8, MTOR, MTUS2, MUC16, MUC17, MUC2, MUC3A, MUC4, MUC5B, MUC6, MXRA5, MYBPC1, MYCBP2, MYH1, MYH10, MYH11, MYH13, MYH15, MYH2, MYH3, MYH4, MYH6, MYH7, MYH7B, MYH8, MYH9, MYLK, MYO10, MYO15A, MYO16, MYO18A, MYO18B, MYO3A, MYO3B, MYO5B, MYO7A, MYO7B, MYO9A, MYO9B, MYOCD, MYOF, MYOM2, MYOM3, MYPN, MYT1, MYT1L, N4BP2, NAALAD2, NAALADL2, NALCN, NAP1L3, NAV1, NAV2, NAV3, NBAS, NBEA, NBEAL1, NBEAL2, NBPF1, NBPF10, NCAM2, NCAN, NCAPD3, NCKAP1L, NCKAP5, NCOA3, NCOA6, NCOR1, NCOR2, NDST4, NEB, NEK5, NELL1, NELL2, NEO1, NES, NETO1, NEURL4, NEUROD6, NEXMIF, NF1, NFASC, NFAT5, NFATC3, NFE2L2, NHS, NID1, NID2, NIN, NINL, NIPBL, NKTR, NLGN1, NLGN4X, NLRC4, NLRC5, NLRP12, NLRP13, NLRP14, NLRP2, NLRP3, NLRP4, NLRP5, NLRP7, NLRP8, NLRP9, NOS1, NOS2, NOTCH1, NOTCH2, NOTCH3, NOTCH4, NPAP1, NPAS3, NPAS4, NPAT, NPFFR2, NPHP4, NRAP, NRCAM, NRG3, NRK, NRP2, NRXN1, NRXN2, NRXN3, NSD1, NSD2, NTM, NTRK3, NUMA1, NUP160, NUP205, NUP210L, NUP214, NYNRIN, OBSCN, OCRL, ODAD2, ODF2, OGDHL, OLFM3, OPCML, OPLAH, OR11L1, OR2AK2, OR2G3, OR2G6, OR2L13, OR2L2, OR2M2, OR2M3, OR2M7, OR2T11, OR2T12, OR2T3, OR2T33, OR2T34, OR2T4, OR2T6, OR4A15, OR4A16, OR4A5, OR4C12, OR4C16, OR4C46, OR4C6, OR4D10, OR4D11, OR4K5, OR4M1, OR4M2, OR4N2, OR52E4, OR56A1, OR5B3, OR5D14, OR5D16, OR5H15, OR5H6, OR5I1, OR5J2, OR5L1, OR5L2, OR5M3, OR5M8, OR5T1, OR5T2, OR5T3, OR6F1, OR6K2, OR8H2, OR8I2, OR8J1, OR8J3, OR8K5, OSBPL6, OTOF, OTOGL, P2RY10, PABPC3, PAK5, PALM2AKAP2, PAPPA, PAPPA2, PARD3, PARP4, PARP8, PATJ, PBRM1, PCDH1, PCDH10, PCDH11X, PCDH15, PCDH17, PCDH18, PCDH19, PCDH20, PCDH7, PCDH8, PCDH9, PCDHA1, PCDHA10, PCDHA11, PCDHA13, PCDHA2, PCDHA3, PCDHA4, PCDHA5, PCDHA6, PCDHA7, PCDHA8, PCDHA9, PCDHB10, PCDHB11, PCDHB12, PCDHB13, PCDHB14, PCDHB2, PCDHB6, PCDHB7, PCDHB8, PCDHGA1, PCDHGA2, PCDHGA3, PCDHGA4, PCDHGA5, PCDHGB2, PCDHGB3, PCF11, PCLO, PCNT, PCNX1, PCNX2, PCSK5, PDCD11, PDE10A, PDE1C, PDE3A, PDE4DIP, PDGFRA, PDGFRB, PDHA2, PDILT, PDS5B, PDZD2, PDZRN3, PDZRN4, PEAK1, PEG3, PEX1, PEX5L, PGM5, PHACTR3, PHF20, PHF20L1, PHF3, PHKA2, PHLDB2, PHRF1, PI4KA, PIK3C2B, PIK3C2G, PIK3CA, PIK3CB, PIK3CG, PIK3R4, PIKFYVE, PIWIL1, PKD1, PKD1L1, PKD1L2, PKHD1, PKHD1L1, PKP2, PKP4, PLA2G4A, PLA2R1, PLB1, PLCB1, PLCB4, PLCE1, PLCG1, PLCH1, PLCL1, PLCL2, PLD1, PLD5, PLEC, PLEKHG1, PLEKHG2, PLEKHH2, PLG, PLIN4, PLPPR4, PLXNA1, PLXNA2, PLXNA3, PLXNA4, PLXNB2, PLXNC1, PLXND1, PMFBP1, PMS1, POLDIP2, POLE, POLQ, POLR1A, POLR2A, POLR2B, POLR3B, POM121L12, POSTN, POTEA, POTEC, POTEE, POTEF, POTEG, PPARGC1A, PPARGC1B, PPEF1, PPEF2, PPFIA1, PPFIA2, PPFIA4, PPP1R3A, PPP1R9A, PPRC1, PRAMEF11, PRB2, PRDM16, PRDM2, PRDM5, PRDM9, PREX1, PREX2, PRG4, PRIM2, PRKCB, PRKCG, PRKD1, PRKDC, PROS1, PROX1, PRPF8, PRR12, PRRC2A, PRRC2B, PRRC2C, PRTG, PRUNE2, PRX, PSG7, PSG8, PSME4, PTCH1, PTCHD1, PTEN, PTH2R, PTK2, PTPN13, PTPN4, PTPRB, PTPRC, PTPRD, PTPRF, PTPRH, PTPRK, PTPRN, PTPRN2, PTPRO, PTPRT, PTPRU, PTPRZ1, PXDN, PXDNL, PYHIN1, PZP, QRICH2, QSER1, RAB3GAP2, RAG1, RALGAPA1, RALGAPA2, RALGAPB, RANBP17, RANBP2, RAPGEF2, RASAL1, RASAL2, RASGRF2, RB1, RBBP6, RBMX, RBP3, RC3H1, REG1A, REG1B, REG3G, RELN, RERE, RESF1, REV3L, RGPD3, RGPD4, RGS22, RGS3, RGS7, RIC1, RIF1, RIMBP2, RIMS1, RIMS2, RIN3, RIPOR1, RLF, RLIM, RNF17, RNF213, ROBO1, ROBO2, ROBO4, ROCK1, ROS1, RP1, RP1L1, RPGR, RPS6KC1, RPTN, RTL9, RTTN, RUBCN, RUNX1T1, RXRG, RYR1, RYR2, RYR3, SACK1B, SACS, SAGE1, SALL1, SALL3, SAMD9, SAMD9L, SATB2, SBF2, SBNO1, SCAF11, SCAF4, SCAND3, SCN10A, SCN11A, SCN1A, SCN2A, SCN3A, SCN4A, SCN5A, SCN7A, SCN8A, SCN9A, SDCCAG8, SDHA, SDK1, SDK2, SEC16B, SEC22B, SEC23IP, SEC31A, SELP, SEMA3A, SEMA5A, SEMA5B, SERPINA4, SETBP1, SETD2, SETD5, SETDB1, SETX, SFMBT2, SGIP1, SHANK1, SHANK2, SHPRH, SHROOM3, SHROOM4, SI, SIGLEC1, SIM1, SIPA1L1, SIPA1L2, SIPA1L3, SKIDA1, SLC12A5, SLC12A6, SLC17A6, SLC26A7, SLC26A8, SLC27A6, SLC35F1, SLC39A12, SLC4A10, SLC4A4, SLC4A5, SLC5A8, SLC6A5, SLC7A14, SLC8A1, SLC9C2, SLCO1B1, SLCO1B3, SLCO5A1, SLIT2, SLIT3, SLITRK1, SLITRK2, SLITRK3, SLITRK4, SLITRK5, SLITRK6, SLX4, SMAD4, SMARCA2, SMARCA4, SMARCC2, SMC3, SMC4, SMCHD1, SMG1, SNRNP200, SNTG1, SNX25, SON, SORBS1, SORBS2, SORCS1, SORCS3, SORL1, SOS1, SOS2, SOX5, SPAG17, SPANXN2, SPATA16, SPATA31D1, SPATA31E1, SPATA31H1, SPEF2, SPEG, SPEN, SPG11, SPHKAP, SPTA1, SPTAN1, SPTB, SPTBN1, SPTBN2, SPTBN4, SRCAP, SRGAP1, SRRM2, ST18, STAB1, STAB2, STAG1, STAG2, STARD8, STK31, STON1-GTF2A1L, STXBP5L, SULF1, SUPT6H, SVEP1, SVIL, SYCP1, SYNE1, SYNE2, SYNE3, SYT9, SYTL2, SZT2, TACC2, TAF1, TAF1L, TAF2, TANC1, TANC2, TARBP1, TBC1D1, TBC1D31, TBC1D32, TBCD, TBX22, TBX3, TCF20, TCHH, TCHHL1, TDRD5, TDRD6, TECRL, TECTA, TENM1, TENM2, TENM4, TEP1, TET1, TEX14, TEX15, TEX2, TEX55, TG, TGFBR3, THADA, THAP12, THBS2, THEMIS, THOC2, THSD7A, THSD7B, TIAM1, TIAM2, TICRR, TJP1, TKTL2, TLL1, TLN1, TLN2, TLR4, TMEM131, TMEM132B, TMEM132D, TMEM132E, TMEM200A, TNC, TNIK, TNN, TNR, TNRC18, TNRC6A, TNRC6B, TNS1, TNS3, TNXB, TOGARAM1, TOPBP1, TOPORS, TP53, TP53BP1, TPO, TPR, TPTE, TPTE2, TRANK1, TRAPPC8, TRAPPC9, TRHDE, TRIM42, TRIM51, TRIM58, TRIML1, TRIO, TRIOBP, TRIP11, TRIP12, TRO, TRPA1, TRPC4, TRPC5, TRPC7, TRPM1, TRPM2, TRPM3, TRPM6, TRPM8, TRPS1, TRPV5, TRRAP, TSC1, TSC2, TSHZ2, TSHZ3, TTBK1, TTC14, TTC17, TTC27, TTF1, TTLL4, TTN, TUBA3C, TUBGCP6, TUT4, TYR, UBC, UBE4B, UBN2, UBQLN3, UBR4, UBR5, UGGT2, UGT2B11, UGT2B4, ULK4, UNC13A, UNC13B, UNC13C, UNC5C, UNC5D, UNC79, USF3, USH2A, USP15, USP29, USP32, USP33, USP34, USP54, USP6, USP8, USP9X, USPL1, UTP20, UTRN, VCAN, VIRMA, VPS13A, VPS13B, VPS13C, VPS13D, VPS41, VPS50, VWA3B, VWF, WAPL, WDFY3, WDR17, WDR44, WDR49, WDR7, WDR72, WDR90, WNK1, WNK3, WSCD2, XIRP1, XIRP2, XRN1, XYLT1, YEATS2, YLPM1, ZAN, ZBBX, ZC3H18, ZDBF2, ZEB1, ZEB2, ZFC3H1, ZFHX3, ZFHX4, ZFPM2, ZFR, ZFYVE26, ZFYVE9, ZGRF1, ZIC1, ZIC4, ZIM3, ZMYM1, ZMYM3, ZMYM4, ZMYND8, ZNF106, ZNF107, ZNF135, ZNF208, ZNF217, ZNF236, ZNF257, ZNF292, ZNF304, ZNF318, ZNF407, ZNF415, ZNF423, ZNF425, ZNF438, ZNF462, ZNF479, ZNF521, ZNF536, ZNF560, ZNF592, ZNF594, ZNF595, ZNF608, ZNF638, ZNF646, ZNF658, ZNF676, ZNF687, ZNF737, ZNF761, ZNF804A, ZNF804B, ZNF808, ZNF814, ZNF831, ZNF835, ZNF91, ZNF98, ZNF99, ZNFX1, ZP4, ZRANB3, ZSWIM2, ZSWIM8, ZZEF1

Column: oncotarget-08-38668-s002.xlsx-S1-Supplemental_Table_1_Genes_used_to_compute_the_proliferation_index
Caption: demonstrated that it significantly outperformed a majority of prognostic signatures developed for breast cancer (**Supplementary Table 1**)
Genes (131): ADAMTS13, AHSP, ALAS2, APOBEC3B, ARID3A, ASF1B, AURKA, AURKB, BIRC5, BPGM, BUB1B, CCNA2, CCNB1, CCNB2, CDC20, CDC45, CDCA3, CDCA4, CDCA8, CDK1, CDKN3, CDT1, CENPA, CENPU, CHAF1A, CKLF, CKS1B, CKS2, DDX39A, DNAJC9, DTL, EPB42, ESPL1, FBXO5, FBXO7, FECH, FEN1, FOXM1, GATA1, GINS1, GINS2, GTPBP2, GTSE1, GYPA, GYPB, H3-3A, HJURP, HMBS, HMGB2, HMGN2, KEL, KIF18B, KIF20A, KIF22, KIF2C, KIF4A, KLF1, KLF15, LBR, LIG1, LMNB1, LSM6, LYL1, MAD2L1, MCM2, MCM3, MCM4, MCM5, MCM6, MCM7, MELK, MICB, MIS18A, MKI67, NCAPD2, NCAPD3, NCAPG2, NFE2, NSD2, NUDT1, NUP210, NUP37, NUSAP1, OIP5, ORC6, PCLAF, PCNA, PF4, PGD, PLEK, POLE2, PPBP, PPIH, PRC1, PSMD9, PTTG1, RACGAP1, RAD51AP1, RFC3, RFC4, RFWD3, RHAG, RHCE, RHD, RPA3, RPIA, RPP30, RRM2, SHCBP1, SMC4, SNF8, SNRPB, SNRPD1, SPTA1, SRSF2, TACC3, TAL1, TCF3, TFDP1, TIMELESS, TOP2A, TPX2, TRIM10, TRIM58, TRMT5, TROAP, TSPO2, TYMS, UBE2C, VRK1, ZWINT

Column: oncotarget-08-38668-s002.xlsx-S1-Unnamed_1
Caption: demonstrated that it significantly outperformed a majority of prognostic signatures developed for breast cancer (**Supplementary Table 1**)
Genes (127): AHSP, ALAS2, APOBEC3B, ARID3A, ASF1B, AURKA, AURKB, BIRC5, BPGM, BUB1B, CCNA2, CCNB1, CCNB2, CDC20, CDC45, CDCA3, CDCA4, CDCA8, CDK1, CDKN3, CDT1, CENPA, CENPU, CHAF1A, CKLF, CKS1B, CKS2, DDX39A, DNAJC9, DTL, EPB42, ESPL1, FBXO5, FBXO7, FECH, FEN1, FOXM1, GATA1, GINS1, GINS2, GTPBP2, GTSE1, GYPA, GYPB, H3-3A, HJURP, HMGB2, HMGN2, KEL, KIF18B, KIF20A, KIF22, KIF2C, KIF4A, KLF1, KLF15, LBR, LIG1, LMNB1, LSM6, LYL1, MAD2L1, MCM2, MCM3, MCM4, MCM5, MCM6, MCM7, MELK, MIS18A, MKI67, NCAPD2, NCAPD3, NCAPG2, NFE2, NSD2, NUDT1, NUP210, NUP37, NUSAP1, OIP5, ORC6, PCLAF, PCNA, PF4, PGD, PLEK, POLE2, PPBP, PPIH, PRC1, PSMD9, PTTG1, RACGAP1, RAD51AP1, RFC3, RFC4, RFWD3, RHAG, RHCE, RHD, RPA3, RPIA, RPP30, RRM2, SHCBP1, SMC4, SNF8, SNRPB, SNRPD1, SPTA1, SRSF2, TACC3, TAL1, TCF3, TFDP1, TIMELESS, TOP2A, TPX2, TRIM58, TRMT5, TROAP, TSPO2, TYMS, UBE2C, VRK1, ZWINT
